Source: Rummagene, which extracts columns of genes from supplementary tables. Genes are given as human symbols even where the study used another organism, and not in the table's order.

Genes (5): PDE4D GNAS NDP PRKAR1A ELANE
Column: EC-22-0151.nxml--Round_face_obese
Caption: s.d. of sex- and gestational-age-matched controls. The data for birth height are listed in **Table 2**  Clinical biological, radiological and molecular profiles of the 15 cases of ACRO and PHP−/−PDE4D−/+NEPRKAR1A+/+NDGNAS

Paper: PMC9513636
